Paper: PMC4605310
Source: Rummagene, which extracts columns of genes from supplementary tables. Genes are given as human symbols even where the study used another organism, and not in the table's order.

Column: supp_gkv857_NAR_OTE_Supplement_rev_3.docx-0-Gene_Name
Caption: SUPPLEMENTARY DATA
Genes (36): ACTB, ADK, AP3B1, BACH1, BBS9, FAM156A, FBXW11, FGF5, FRS2, FUT8, GAPDH, GNL3, MEIS2, NRF1, PHF6, POU2F1, PRICKLE1, PTPRK, RAD51B, RALA, RBFOX2, RBMS3, RIC8B, RIF1, RUFY3, SCAPER, SPATS2L, SRRM2, TBCK, TIAM2, TMX2, TPX2, USP45, VPS13C, XRRA1, ZNF674

Column: supp_gkv857_NAR_OTE_Supplement_rev_3.docx-1-OTE_Name; gkv857.nxml--OTE_name
Caption: SUPPLEMENTARY DATA
Genes (26): CDH26, COG5, EMB, FBXW11, FGF5, GOT2, HDAC9, IL36RN, KBTBD3, KCTD6, LAMA2, LARP1B, MAGI2, MOSPD2, NBAS, RIF1, SCAPER, SLC12A2, TGFA, TMEM185B, TPX2, UPF1, VNN2, VTCN1, ZNF385B, ZNF782

Column: supp_gkv857_NAR_OTE_Supplement_rev_3.docx-4-Target_Gene
Caption: SUPPLEMENTARY DATA
Genes (10): BACH1, FBXW11, NRF1, PRICKLE1, RBMS3, RIC8B, SPATS2L, TBCK, VPS13C, ZNF674

Column: gkv857.nxml--Target
Caption: secure a high sensitivity of putative off-target detection, an implementation of rigorous Needleman–Wunsch algorithm (2**4**)  Summary of knockdown results for 2MM intronic OTEs predicted for GSK2910546ABACH1FBXW11TIAM2POU2F1BBS9ZNF674AP3B1FGF5RIC8BPRICKLE1TBCKSPATS2LSCAPERRBMS3NRF1FUT8VPS13CUSP45FRS2MEIS2RBFOX2PTPRK*XRRA1*GNL3
Genes (22): AP3B1, BACH1, BBS9, FBXW11, FGF5, FRS2, FUT8, MEIS2, NRF1, POU2F1, PRICKLE1, PTPRK, RBFOX2, RBMS3, RIC8B, SCAPER, SPATS2L, TBCK, TIAM2, USP45, VPS13C, ZNF674
